Gene lists read by software from the paper's tables and supplementary files (Rummagene). Names were converted to human gene symbols, whatever the organism studied; row order is not kept.

Genes (11): BBS9, C12orf57, C2, C3, C4A, C5, C6, C7, C9, PLAC8, SUPT20H
Column: 11356_2022_Article_20214.nxml--Symbol; 11356_2022_Article_20214.nxml--Criterion
Caption: The weights of other criteria were calculated similarly and are presented in Table **7**  Weight and final importance of each criteriaC1C2C3C4C5C6C7C8C9C10C11C12C13C14C15C16C17C18C19C20

Paper: PMC9070982
